Paper: PMC12333802
Source: Rummagene, which extracts columns of genes from supplementary tables. Genes are given as human symbols even where the study used another organism, and not in the table's order.

Column: hc9-8-e0506-s001.pdf-0-Gene
Genes (11): AFP, CYP3A7, SLC10A1, ASGR1, APOBEC3B, GAPDH, CREB1, PRNP, CYP3A4, ALB, MT-CO3
